Paper: PMC4404575
Gene lists read by software from the paper's tables and supplementary files (Rummagene). Names were converted to human gene symbols, whatever the organism studied; row order is not kept.

Column: 12864_2015_1528_MOESM5_ESM.xls-mouse_GPI_KO-Entry_name
Genes (86): BST1, BST2, CD109, CD14, CD160, CD177, CD24, CD48, CD52, CFC1, CIAO3, CNTFR, CNTN1, CNTN2, CNTN3, CNTN4, CNTN5, CNTN6, CRIPTO, DPEP1, DPEP2, DPEP3, EFNA1, EFNA2, EFNA3, EFNA4, EFNA5, FOLR1, FOLR2, GAS1, GFRA1, GFRA2, GFRA3, GFRA4, GP2, GPC1, GPC2, GPC3, GPC4, GPC5, GPC6, HJV, HYAL2, LSAMP, LY6D, LY6E, LY6H, LY6K, LY6S, LYNX1, LYPD1, LYPD2, LYPD3, LYPD4, LYPD5, LYPD8, MDGA1, MDGA2, MMP17, MMP19, MMP25, MSLN, NCAM1, NCAM2, NEGR1, NRN1, NRN1L, NTM, NTNG1, NTNG2, OMG, PLAUR, PRND, PSCA, RECK, RGMA, RGMB, RTN4R, SPRN, TECTA, TECTB, THY1, TREH, VCAM1, VNN1, VTCN1
